Paper: PMC9213887 (part 1 of 4)
Source: Rummagene, which extracts columns of genes from supplementary tables. Genes are given as human symbols even where the study used another organism, and not in the table's order.

Column: Table2.XLSX-DESEq2_output_JJN3-ensembl_gene_id
Caption: Click here for additional data file
Genes (720): AARSD1, ABCA2, ABCA7, ABCB10, ABHD14B, ABHD5, ACAD10, ACADVL, ACAP3, ACP2, ACSS1, ACTR1B, ACTR8, ADAM15, ADAM22, ADAM8, AGA, AGAP5, AGFG1, AGPAT3, AGRN, AK6, AKAP8, AKR1A1, AMPD2, AMZ2, ANAPC7, ANK3, ANKLE1, ANKRD52, ANO5, ANO7, AP5B1, AP5Z1, APC2, APEH, APEX2, ARCN1, AREL1, ARFGAP1, ARHGAP4, ARHGEF26, ARHGEF3, ARL8B, ARSA, ASB14, ASIC1, ASL, ATAD3B, ATF7IP2, ATG2A, ATM, ATP13A1, ATP6V1C1, ATP6V1E1, ATP8A1, ATP8B2, ATR, B3GAT3, B4GALNT1, B4GALNT4, B9D1, BACH2, BCKDHA, BCKDK, BCR, BET1, BHLHE41, BNIPL, BOP1, BORCS8, BRIX1, BST2, C15orf40, C16orf86, C17orf58, C18orf54, C1RL, C1orf122, C1orf56, C21orf58, C5orf15, C8orf48, CABP7, CAD, CALCOCO1, CAMKV, CARMIL2, CASKIN1, CCDC117, CCDC43, CCDC74A, CDCA7, CDH17, CDK10, CDK5RAP3, CDKN2AIP, CENPM, CENPT, CEP192, CEP78, CERCAM, CERS5, CFAP157, CFAP410, CFHR1, CGGBP1, CGN, CGREF1, CHAF1B, CHCHD1, CHD1, CHD1L, CHRNE, CHTF18, CHUK, CIAO2A, CIITA, CKAP2, CKB, CLCN2, CLCN5, CLSPN, CNTNAP1, COCH, COL4A4, COL9A3, COMMD4, COMMD5, COMTD1, COPS3, COQ9, CORO1A, COX18, CPAP, CPXM1, CRYBB1, CSNK1G2, CTC1, CTDNEP1, CTNNAL1, CTSF, CTTNBP2, CUL7, CUL9, CXXC4, CYB561A3, CYP1B1, D2HGDH, DBN1, DBNL, DCAF11, DCUN1D5, DDIT4, DDIT4L, DDN, DDX3X, DDX46, DELE1, DENND11, DENND4B, DESI1, DGAT1, DGKH, DGKQ, DHRS4L2, DMAC1, DMAC2L, DNAJC7, DNASE1L1, DONSON, DPH5, DPP7, DPY19L3, DRAM2, DSCC1, DUSP3, DVL1, DVL2, DVL3, DYNC2H1, DYNC2I2, DYRK1A, EDEM3, EEF2K, EEF2KMT, EGR1, EHD1, EIF2B2, EIF2D, ELOC, ELP6, EML3, ENO2, EPHX2, EPS8L2, ERCC1, ERMAP, ETV4, EXOC7, EXOSC9, FAAP100, FAH, FAHD2A, FAM114A2, FAM117A, FAM161A, FAM24B, FANCA, FANCI, FARP1, FBF1, FBRS, FBXL6, FBXL8, FBXO32, FBXO9, FBXW5, FBXW9, FDXR, FGFR1, FGFR4, FIBP, FKBP3, FLII, FLOT2, FMC1, FMR1, FOXD2, FPGS, FRMD6, FSD1L, FUOM, FZD1, GAA, GALK1, GALM, GALNT11, GALNT7, GALT, GATD1, GBA1, GDF11, GDI1, GFUS, GGA3, GGCX, GIMAP2, GIMAP8, GINS1, GINS4, GLB1, GLIPR1, GLYR1, GMPPA, GNA11, GOLT1B, GOSR2, GOT1, GPAA1, GPAM, GPAT2, GPN1, GPS1, GSDMD, GSTA4, GSTK1, GYS1, H2BC12, H2BC12L, H2BC21, H2BC5, H6PD, HAGHL, HAUS4, HAUS5, HDDC3, HDHD2, HERC2, HES7, HEXIM2, HGSNAT, HIC1, HILPDA, HLA-DOA, HMGCL, HPS1, HSD11B2, HSD17B8, HSPA14, HYCC1, HYOU1, HYPK, ID1, ID3, IDI1, IFI35, IGBP1, IKBKB, IL17RB, IMPA2, INPPL1, INTS1, IRGQ, ISCU, ITPR3, IZUMO4, JAGN1, JAK2, JAK3, JMJD4, JOSD2, JPT2, JRK, KAT14, KATNA1, KATNB1, KCNJ14, KCNK6, KIAA0319L, KIAA1586, KIFC2, KISS1R, KLF10, KLF2, KLHDC9, KLHL12, KNTC1, KRIT1, KYAT1, LAMTOR3, LAMTOR4, LANCL1, LMF2, LNPK, LRRC26, LRRC45, LRRC4C, LRRC51, LRRCC1, LRRN1, LRSAM1, LSS, LY6G5B, LZTR1, MAD2L1, MAGED1, MAN1B1, MAN2B2, MANBA, MAP4K1, MAPK11, MCAM, MCM4, MCM7, MED10, MEF2C, MEGF8, MELTF, METTL5, METTL8, MICAL1, MINDY1, MINK1, MIPEP, MLC1, MOV10, MPI, MRPL10, MRPL35, MRPL52, MRPS25, MSI2, MTA1, MTURN, MVD, MYO18A, MYORG, MZB1, N4BP2L1, NAA60, NABP2, NAGA, NAGK, NAGLU, NAPRT, NAT14, NBEAL2, NCALD, NCKAP1, NDOR1, NDUFA2, NDUFAF7, NDUFAF8, NDUFB4, NECAB3, NEURL4, NFAT5, NIT1, NME3, NMRK1, NOP56, NPDC1, NPNT, NRBP2, NREP, NT5C, NT5DC2, NUMBL, OMA1, ORC3, ORC6, OSBPL7, P2RY11, PABIR2, PACS1, PACSIN3, PAFAH1B1, PALD1, PAN2, PARP10, PARP12, PASK, PATL1, PBX2, PCED1A, PCK2, PCMTD2, PDE6D, PDGFD, PDLIM7, PDXK, PELI3, PET117, PEX1, PEX26, PEX6, PFKL, PFKM, PGAP2, PGGHG, PHACTR1, PHF7, PHKA2, PHKG2, PHLDA2, PHPT1, PHTF1, PIEZO1, PIGF, PIGL, PIGN, PIGQ, PIH1D1, PIK3R2, PINX1, PIP5K1B, PKD1, PLA2G12A, PLA2G6, PLBD2, PLCG1, PLEKHB2, PLEKHN1, PLOD3, PLXNA3, PLXNB1, PLXNB2, PLXND1, PNKP, POLA1, POLD1, POLD3, POMGNT1, PON1, POP5, PPARGC1A, PPDPF, PPFIA3, PPIH, PPIP5K1, PPM1M, PPP1R11, PPP4C, PPP6R2, PRAF2, PREPL, PRICKLE3, PRKAA1, PRP4K, PRPF3, PRPF38B, PRR7, PRSS21, PSMC3IP, PSMD9, PSME3IP1, PTDSS2, PTOV1, PTPRF, PTPRU, PUS7, PXMP4, PYCR1, PYCR3, QPCTL, QSOX1, QTRT1, R3HDM4, RAB39B, RABAC1, RABGGTA, RABL2A, RABL2B, RAD54L2, RANGRF, RAPGEFL1, RASAL3, RASGRP3, RAVER1, RBM23, RBMX, RCCD1, RECQL4, RETREG3, RETSAT, REX1BD, RFNG, RGPD3, RIPOR2, RMDN1, RNASEH2C, RNF123, RNF216, RNF31, RNPEPL1, RPL22L1, RPL26L1, RPRD1A, RPS19, RPS6KB1, RRM2, RRP1B, RRP7A, RSAD1, RTEL1, RUSF1, RWDD2B, RWDD3, SAFB2, SART1, SAT1, SCNN1G, SDF2, SELENON, SEMA6C, SERPINB6, SETD4, SF3B2, SFI1, SFXN2, SFXN5, SH3GLB2, SHKBP1, SHPK, SIAE, SIDT2, SKP2, SLA2, SLC11A2, SLC17A9, SLC18B1, SLC20A1, SLC25A11, SLC25A3, SLC25A39, SLC25A40, SLC26A6, SLC29A2, SLC33A2, SLC38A10, SLC43A1, SLC50A1, SLC6A6, SLC75A1, SLF2, SLIT1, SMAP1, SMNDC1, SMPD3, SMYD5, SNAI2, SNUPN, SNX22, SPHK1, SPTBN2, SRP14, SRSF10, ST3GAL5, STARD4, STAT4, STAT6, STING1, STK25, STK36, STK4, STX16, SUPT3H, SWI5, SYT11, SZT2, TAF11, TAF15, TAF5, TBX19, TCEAL1, TCIRG1, TELO2, THOC6, THTPA, TIA1, TIMELESS, TLR4, TMC6, TMEM119, TMEM129, TMEM132A, TMEM141, TMEM143, TMEM168, TMEM42, TMEM94, TMPRSS11A, TMTC4, TNFRSF10A, TOE1, TONSL, TOP3B, TOR1AIP2, TPP1, TRABD, TRAF1, TRAF7, TRIM13, TRIM48, TRIM51, TRMT1, TRMT10A, TRNAU1AP, TSC2, TSHR, TSPAN4, TTC31, TTF2, TTK, TTLL7, TTYH3, TUBGCP6, TXNDC16, TYK2, TYMS, UBA7, UBE2D4, UBE2QL1, UEVLD, UFM1, UGGT1, ULK3, UNC13C, USB1, USP45, UTP14A, VARS1, VARS2, VCX3A, VKORC1, VPS16, VPS8, VPS9D1, VSIG10, VWCE, VWDE, WASHC5, WBP4, WDR13, WDR24, WDR31, WDR46, WDR54, WDR77, WDR90, XPNPEP1, YAF2, YEATS2, YES1, YY1AP1, ZAP70, ZBED11, ZBTB37, ZC3H7A, ZDHHC14, ZDHHC2, ZDHHC24, ZNF202, ZNF250, ZNF287, ZNF302, ZNF32, ZNF511, ZNF512B, ZNF574, ZNF665, ZNF70, ZNF76, ZNF776, ZNFX1, ZNG1F, ZRANB2, ZSWIM8, ZSWIM9

Column: Table2.XLSX-DESEq2_output_JJN3-hgnc_symbol; Table2.XLSX-Overview-JJN3
Caption: Click here for additional data file
Genes (721): AARSD1, ABCA2, ABCA7, ABCB10, ABHD14B, ABHD5, ACAD10, ACADVL, ACAP3, ACP2, ACSS1, ACTR1B, ACTR8, ADAM15, ADAM22, ADAM8, AGA, AGAP5, AGFG1, AGPAT3, AGRN, AKAP8, AKR1A1, AMPD2, AMZ2, ANAPC7, ANK3, ANKLE1, ANKRD52, ANO5, ANO7, AP5B1, AP5Z1, APC2, APEH, APEX2, ARCN1, AREL1, ARFGAP1, ARHGAP4, ARHGEF26, ARHGEF3, ARL8B, ARSA, ASB14, ASIC1, ASL, ATAD3B, ATF7IP2, ATG2A, ATM, ATP13A1, ATP6V1C1, ATP6V1E1, ATP8A1, ATP8B2, ATR, B3GAT3, B4GALNT1, B4GALNT4, B9D1, BACH2, BCKDHA, BCKDK, BCR, BET1, BHLHE41, BNIPL, BOP1, BORCS8, BRIX1, BST2, C15orf40, C16orf86, C17orf58, C18orf54, C1RL, C1orf122, C1orf56, C21orf58, C5orf15, C8orf48, CABP7, CAD, CALCOCO1, CAMKV, CARMIL2, CASKIN1, CCDC117, CCDC43, CCDC74A, CDCA7, CDH17, CDK10, CDK5RAP3, CDKN2AIP, CENPM, CENPT, CEP192, CEP78, CERCAM, CERS5, CFAP157, CFAP410, CFHR1, CGGBP1, CGN, CGREF1, CHAF1B, CHCHD1, CHD1, CHD1L, CHRNE, CHTF18, CHUK, CIAO2A, CIITA, CKAP2, CKB, CLCN2, CLCN5, CLSPN, CNTNAP1, COCH, COL4A4, COL9A3, COMMD4, COMMD5, COMTD1, COPS3, COQ9, CORO1A, COX18, CPAP, CPXM1, CRYBB1, CSNK1G2, CTC1, CTDNEP1, CTNNAL1, CTSF, CTTNBP2, CUL7, CUL9, CXXC4, CYB561A3, CYP1B1, D2HGDH, DBN1, DBNL, DCAF11, DCUN1D5, DDIT4, DDIT4L, DDN, DDX3X, DDX46, DELE1, DENND11, DENND4B, DESI1, DGAT1, DGKH, DGKQ, DHRS4L2, DMAC1, DMAC2L, DNAJC7, DNASE1L1, DONSON, DPH5, DPP7, DPY19L3, DRAM2, DSCC1, DUSP3, DVL1, DVL2, DVL3, DYNC2H1, DYNC2I2, DYRK1A, EDEM3, EEF2K, EEF2KMT, EGR1, EHD1, EIF2B2, EIF2D, ELOC, ELP6, EML3, ENO2, EPHX2, EPS8L2, ERCC1, ERMAP, ETV4, EXOC7, EXOSC9, FAAP100, FAH, FAHD2A, FAM114A2, FAM117A, FAM161A, FAM24B, FANCA, FANCI, FARP1, FBF1, FBRS, FBXL6, FBXL8, FBXO32, FBXO9, FBXW5, FBXW9, FDXR, FGFR1, FGFR4, FIBP, FKBP3, FLII, FLOT2, FMR1, FOXD2, FPGS, FRMD6, FSD1L, FUOM, FZD1, GAA, GALK1, GALM, GALNT11, GALNT7, GALT, GATD1, GBA1, GDF11, GDI1, GFUS, GGA3, GGCX, GIMAP2, GIMAP8, GINS1, GINS4, GLB1, GLIPR1, GLYR1, GMPPA, GNA11, GOLT1B, GOSR2, GOT1, GPAA1, GPAM, GPAT2, GPN1, GPS1, GSDMD, GSTA4, GSTK1, GYS1, H2BC12, H2BC12L, H2BC21, H2BC5, H6PD, HAGHL, HAUS4, HAUS5, HDDC3, HDHD2, HERC2, HES7, HEXIM2, HGSNAT, HIC1, HILPDA, HLA-DOA, HMGCL, HPS1, HSD11B2, HSD17B8, HSPA14, HYCC1, HYOU1, HYPK, ID1, ID3, IDI1, IFI35, IGBP1, IKBKB, IL17RB, IMPA2, INPPL1, INTS1, IRGQ, ISCU, ITPR3, IZUMO4, JAGN1, JAK2, JAK3, JMJD4, JOSD2, JRK, KATNA1, KATNB1, KCNJ14, KCNK6, KIAA0319L, KIAA1586, KIFC2, KISS1R, KLF10, KLF2, KLHDC9, KLHL12, KNTC1, KRIT1, KYAT1, LAMTOR3, LAMTOR4, LANCL1, LMF2, LNPK, LRRC26, LRRC45, LRRC4C, LRRCC1, LRRN1, LRSAM1, LRTOMT, LSS, LY6G5B, LZTR1, MAD2L1, MAGED1, MAN1B1, MAN2B2, MANBA, MAP4K1, MAPK11, MCAM, MCM4, MCM7, MED10, MEF2C, MEGF8, MELTF, METTL5, METTL8, MICAL1, MICOS10-NBL1, MINDY1, MINK1, MIPEP, MLC1, MOV10, MPI, MRPL10, MRPL35, MRPL52, MRPS25, MSI2, MTA1, MTURN, MVD, MYO18A, MYORG, MZB1, N4BP2L1, NAA60, NABP2, NAGA, NAGK, NAGLU, NAPRT, NAT14, NBEAL2, NCALD, NCKAP1, NDOR1, NDUFA2, NDUFAF7, NDUFAF8, NDUFB4, NECAB3, NEURL4, NFAT5, NIT1, NME3, NMRK1, NOP56, NPDC1, NPIPB3, NPNT, NRBP2, NREP, NT5C, NT5DC2, NUMBL, OMA1, ORC3, ORC6, OSBPL7, P2RY11, PABIR2, PACS1, PACSIN3, PAFAH1B1, PALD1, PAN2, PARP10, PARP12, PASK, PATL1, PBX2, PCED1A, PCK2, PCMTD2, PDE6D, PDGFD, PDLIM7, PDXK, PELI3, PET117, PEX1, PEX26, PEX6, PFKL, PFKM, PGAP2, PGGHG, PHACTR1, PHF7, PHKA2, PHKG2, PHLDA2, PHPT1, PHTF1, PIEZO1, PIGF, PIGL, PIGN, PIGQ, PIH1D1, PIK3R2, PINX1, PIP5K1B, PKD1, PLA2G12A, PLA2G6, PLBD2, PLCG1, PLEKHB2, PLEKHN1, PLOD3, PLXNA3, PLXNB1, PLXNB2, PLXND1, PNKP, POLA1, POLD1, POLD3, POLR2J3, POMGNT1, PON1, POP5, PPARGC1A, PPDPF, PPFIA3, PPIH, PPIP5K1, PPM1M, PPP1R11, PPP4C, PPP6R2, PRAF2, PREPL, PRICKLE3, PRKAA1, PRP4K, PRPF3, PRPF38B, PRR7, PRSS21, PSMC3IP, PSMD9, PSME3IP1, PTDSS2, PTOV1, PTPRF, PTPRU, PUS7, PXMP4, PYCR1, PYCR3, QPCTL, QSOX1, QTRT1, R3HDM4, RAB39B, RABAC1, RABGGTA, RABL2A, RABL2B, RAD54L2, RANGRF, RAPGEFL1, RASAL3, RASGRP3, RAVER1, RBM23, RBMX, RCCD1, RECQL4, RETREG3, RETSAT, REX1BD, RFNG, RGPD3, RIPOR2, RMDN1, RNASEH2C, RNF123, RNF216, RNF31, RNPEPL1, RPL22L1, RPL26L1, RPRD1A, RPS19, RPS6KB1, RRM2, RRP1B, RRP7A, RSAD1, RTEL1, RUSF1, RWDD2B, RWDD3, SAFB2, SART1, SAT1, SCNN1G, SCO2, SDF2, SELENON, SEMA6C, SERPINB6, SETD4, SF3B2, SFI1, SFXN2, SFXN5, SH3GLB2, SHKBP1, SHPK, SIAE, SIDT2, SKP2, SLA2, SLC11A2, SLC17A9, SLC18B1, SLC20A1, SLC25A11, SLC25A3, SLC25A39, SLC25A40, SLC26A6, SLC29A2, SLC33A2, SLC38A10, SLC43A1, SLC50A1, SLC6A6, SLC75A1, SLF2, SLIT1, SMAP1, SMNDC1, SMPD3, SMYD5, SNAI2, SNUPN, SNX22, SPHK1, SPTBN2, SRP14, SRSF10, ST3GAL5, STARD4, STAT4, STAT6, STING1, STK25, STK36, STK4, STX16, SUPT3H, SWI5, SYT11, SZT2, TAF11, TAF15, TAF5, TAF9, TBX19, TCEAL1, TCIRG1, TELO2, THOC6, THTPA, TIA1, TIMELESS, TLR4, TMC6, TMEM119, TMEM129, TMEM132A, TMEM141, TMEM143, TMEM168, TMEM42, TMEM94, TMPRSS11A, TMTC4, TNFRSF10A, TOE1, TONSL, TOP3B, TOR1AIP2, TPP1, TRABD, TRAF1, TRAF7, TRIM13, TRIM48, TRIM51, TRMT1, TRMT10A, TRNAU1AP, TSC2, TSHR, TSPAN4, TTC31, TTF2, TTK, TTLL7, TTYH3, TUBGCP6, TXNDC16, TYK2, TYMS, UBA7, UBE2D4, UBE2QL1, UEVLD, UFM1, UGGT1, ULK3, UNC13C, USB1, USP45, UTP14A, VARS1, VARS2, VCX3A, VKORC1, VPS16, VPS8, VPS9D1, VSIG10, VWCE, VWDE, WASHC5, WBP4, WDR13, WDR24, WDR31, WDR46, WDR54, WDR77, WDR90, XPNPEP1, YAF2, YEATS2, YES1, YY1AP1, ZAP70, ZBED11, ZBTB37, ZC3H7A, ZDHHC14, ZDHHC2, ZDHHC24, ZNF202, ZNF250, ZNF287, ZNF302, ZNF32, ZNF511, ZNF512B, ZNF574, ZNF665, ZNF70, ZNF76, ZNF776, ZNFX1, ZNG1F, ZRANB2, ZSWIM8, ZSWIM9

Column: Table2.XLSX-DESEq2_output_OPM2-ensembl_gene_id
Caption: Click here for additional data file
Genes (1681): AAGAB, ABCA3, ABCA7, ABCB10, ABCB6, ABCD1, ABCD2, ABHD11, ABHD14B, ABHD15, ABI2, ABITRAM, ABR, ACAD9, ACADVL, ACAP3, ACBD3, ACBD4, ACBD7, ACER2, ACP2, ACSS1, ACTN1, ACTR1B, ACTR8, ACYP1, ADA2, ADAM15, ADAM22, ADAMTS4, ADARB1, ADCK5, ADCY1, ADCY3, ADCY6, ADD2, ADGRA2, ADGRA3, ADGRE2, ADGRL1, ADORA2B, AFDN, AGA, AGBL5, AHDC1, AHR, AIMP2, AIP, AK3, AKAP8L, AKR1A1, AKT1, AKT3, ALCAM, ALDH16A1, ALG1, ALG3, AMER1, AMH, AMOT, AMPD1, ANAPC7, ANG, ANGEL1, ANGEL2, ANKDD1B, ANKIB1, ANKRD11, ANKRD12, ANKRD13B, ANKRD52, ANTXR1, ANXA7, AP3M1, AP3M2, AP5B1, APEX2, APLF, APLN, APOL2, AR, ARFGAP1, ARFGAP3, ARGLU1, ARHGAP10, ARHGAP11A, ARHGAP29, ARHGAP32, ARHGAP4, ARHGAP9, ARHGDIA, ARHGEF18, ARID5B, ARL17A, ARL3, ARL6IP5, ARLN, ARMCX5, ARRDC3, ARRDC4, ARSA, ASAP2, ASB13, ASB16, ASB2, ASIC1, ASL, ASPM, ASPNAT, ASRGL1, ASXL1, ATAD3A, ATF6B, ATG12, ATG2A, ATM, ATP11A, ATP13A2, ATP1A3, ATP2A3, ATP2B1, ATP5F1C, ATP5F1D, ATP6AP2, ATP6V0A1, ATP6V1C2, ATP6V1G1, ATP6V1H, ATP8A1, ATP8B2, ATP8B3, ATR, AURKAIP1, AURKB, AVIL, AVL9, B3GAT3, B3GLCT, B3GNT4, B4GALNT1, B4GAT1, B9D1, BAHD1, BANF1, BASP1, BBS1, BCAS2, BCL11A, BCL2L2-PABPN1, BCL6, BCORL1, BDH1, BKGD, BLM, BLOC1S3, BLTP1, BLTP2, BLTP3A, BLZF1, BMP6, BMP8B, BNIP1, BOP1, BORCS8, BRF1, BRI3BP, BRIP1, BRMS1L, BROX, BTF3L4, BTG1, BUD31, C11orf71, C14orf132, C17orf58, C18orf54, C19orf53, C1RL, C1orf116, C1orf122, C1orf216, C1orf52, C20orf204, C21orf58, C2CD5, C2orf68, C2orf69, C4orf50, C5orf15, C5orf22, C9orf72, CABIN1, CABLES1, CACFD1, CAD, CAMK1, CAMK2G, CAMTA1, CAND2, CANX, CAPN10, CAT, CBLL1, CBLN1, CBX2, CC2D1B, CCDC122, CCDC136, CCDC138, CCDC159, CCDC34, CCDC57, CCDC69, CCDC7, CCDC71, CCNB1IP1, CCNE2, CCT4, CD151, CD320, CD38, CDC25B, CDC7, CDK10, CDK11B, CDK5RAP1, CDK5RAP2, CDK7, CDKN1A, CDKN2B, CDR2L, CDT1, CEACAM1, CEBPZ, CELSR2, CELSR3, CENPI, CENPO, CENPT, CEP170B, CEP192, CEP250, CEP70, CEP72, CEP78, CERCAM, CFAP157, CFAP410, CFAP68, CFP, CGGBP1, CGN, CHAC2, CHD1L, CHKB, CHMP6, CHORDC1, CHST11, CHTF18, CIAO1, CIRSR, CIT, CLASP2, CLCF1, CLCN2, CLCN7, CLEC2B, CLEC2L, CLEC7A, CLN5, CLSPN, CLSTN1, CLSTN3, CLTC, CLUH, CLYBL, CMC1, CMIP, CMTM4, CMTM7, CNKSR2, CNOT10, CNPY4, CNTD1, CNTRL, COA4, COA5, COG4, COL4A4, COMMD1, COMMD10, COMMD2, COMMD4, COMTD1, COPS2, COPS6, COPS8, COQ9, CORO1A, CORO1C, CORO7-PAM16, COX10, COX20, CPAP, CPEB3, CPEB4, CPSF1, CPSF3, CPT1A, CR2, CRACR2B, CREBRF, CREBZF, CRK, CRNKL1, CRYL1, CSGALNACT2, CSKMT, CSNK1G2, CSNK2A1, CTBP2, CTC1, CTIF, CTNNAL1, CTNND1, CTNS, CTSK, CUL7, CUL9, CXADR, CXCR4, CXXC5, CXorf38, CYB561A3, CYB5R5, CYREN, D2HGDH, DAAM1, DAB2IP, DAZAP1, DAZAP2, DBF4, DBN1, DBNDD1, DBNDD2, DCAF11, DCAF16, DCAF4L1, DCAF6, DCAF8, DCPH1, DDI2, DDIT3, DDR2, DDX11, DDX17, DDX39A, DDX46, DDX56, DEAF1, DEGS1, DEMA1, DENND1B, DENND2D, DENND4B, DENND4C, DEPDC5, DERL1, DERL2, DESI1, DFFA, DGCR2, DGCR8, DGKZ, DGUOK, DHRS1, DHRSX, DHX34, DHX38, DHX9, DIRAS1, DKC1, DLST, DMAC1, DMAC2, DMAC2L, DMXL2, DNAJB9, DNAJC3, DNASE1L1, DNLZ, DNTTIP2, DOCK9, DOK5, DONSON, DOT1L, DPH6, DPM3, DPY19L3, DRG1, DTL, DTNA, DTX4, DTYMK, DUS1L, DUSP22, DUSP3, DUSP5, DUSP8, DVL1, DVL2, DYNLT2, E2F7, E2F8, EBF2, ECSIT, EDA, EEF1A1, EEF2K, EEF2KMT, EEFSEC, EFCAB10, EFNA4, EGLN2, EHMT2, EIF2AK2, EIF2D, EIF2S3, EIF3D, EIF3F, EIF3I, EIF3M, EIF4B, EIF4E, ELAC2, ELL2, ELOVL1, EMB, EMC2, EMC6, EML3, EML6, ENAH, ENO3, ENOX2, ENSA, EP400, EPB41L1, EPB41L2, EPB41L3, EPC2, EPHA6, EPOR, ERCC4, ERH, ERMP1, ERP44, ESCO1, ESPL1, ESYT2, ETHE1, ETV3, ETV5, ETV6, EXOC4, EXOC6B, EXOC7, EXOG, EZH2, F11R, FAAP100, FAAP24, FADS1, FADS3, FAF2, FAHD2A, FAHD2B, FAM111A, FAM124A, FAM149A, FAM161A, FAM171A1, FAM20C, FAM216A, FAM219A, FAM53C, FAM76B, FAM78A, FAM78B, FAM81A, FAM86B1, FAM89A, FANCA, FANCL, FARP1, FARSA, FASN, FBF1, FBXL6, FBXO10, FBXO3, FBXW5, FCSK, FDXR, FERRY3, FGFBP3, FGFR1, FGFR3, FGFR4, FGFRL1, FHIP2B, FICD, FILIP1, FJX1, FKBP3, FLII, FLNA, FMC1, FMNL3, FN1, FNDC3B, FOXD2, FOXM1, FOXO6, FOXRED1, FPGS, FPGT, FRRS1, FRYL, FSD1L, FUBP1, FUCA1, FUOM, FZD3, FZD5, FZR1, GAA, GABARAP, GABPB1, GABRA3, GABRB2, GALK1, GALNS, GALNT7, GAMT, GAS1, GAS6, GBA1, GBA2, GCAT, GCN1, GDF11, GFUS, GGCX, GINS1, GINS4, GJC2, GK, GLIPR2, GLMN, GLS, GLYR1, GMEB1, GNB5, GNG4, GOLGA5, GOLPH3L, GON7, GORAB, GOSR1, GOSR2, GOT1, GPAA1, GPKOW, GPLD1, GPR155, GPR157, GPSM1, GRAMD1A, GRIK4, GRIN2B, GSTA4, GSTM1, GTF2H3, GTF3C2, GTPBP3, GTPBP8, GYPE, GYS1, H1-10, H6PD, HACL2, HAGH, HARS2, HAUS4, HAUS5, HBB, HBD, HDDC3, HDHD2, HEBP1, HECTD2, HECW1, HEMK1, HERC2, HERC3, HERC4, HGSNAT, HIBADH, HID1, HIF1A, HIF1AN, HJURP, HLA-A, HLA-B, HLA-C, HLA-F, HMGCL, HMMR, HP1BP3, HPCAL1, HPS1, HS1BP3, HSD17B8, HSF1, HSPA12A, HSPA13, HSPA14, HSPA6, HTATIP2, HTT, HUWE1, HYCC2, IBTK, ICMT, ID1, ID2, IFT122, IFT140, IGBP1, IGSF11, IGSF3, IKBKB, IKBKE, IL16, IL17RB, IL1RAP, ILDR2, ILRUN, IMPA2, INF2, ING3, ING4, INKA2, INO80E, INPP4A, INTS1, INTS3, INTS4, IPO9, IQGAP2, IQGAP3, IQSEC3, IRAK1, IRF9, ISCU, ISG20, ISY1, ISYNA1, ITGA2, ITGA3, ITGA6, ITPRID2, JADE2, JAG2, JAKMIP1, JMJD4, JOSD2, JRK, JTB, JUN, JUND, KANSL2, KAT7, KATNB1, KBTBD3, KCNJ14, KCNS3, KCTD20, KCTD7, KDM1B, KDM5B, KDSR, KHDRBS3, KIAA0319L, KIAA1958, KIF20A, KIF23, KIF24, KIF3C, KIF9, KIFC1, KIFC2, KIFC3, KLHL24, KLHL6, KLRG1, KNTC1, KRABD3, KREMEN2, KRIT1, KRT80, LACC1, LAMC1, LAPTM4A, LARGE1, LARP7, LDHD, LDLRAD3, LEPR, LGALS1, LGI2, LHPP, LHX4, LIPA, LLGL1, LMF2, LMO7, LNPK, LONRF1, LPL, LPXN, LRFN3, LRP8, LRPAP1, LRRC1, LRRC14B, LRRC20, LRRC3, LRRC45, LRRC8C, LRRCC1, LRSAM1, LRWD1, LTBP4, LY6G5B, LYPLA2, LYRM2, LYRM7, LYSET, LYSMD4, LZTFL1, LZTR1, MACF1, MACO1, MAFG, MAGEA3, MAGEA6, MAGEF1, MAML3, MAN1A1, MAN2A1, MAN2B1, MAP3K10, MAP3K12, MAP3K13, MAPDA, MAPK11, MAPK12, MAPKAPK2, MAPKAPK3, MAPKBP1, MAVS, MB, MBD1, MBLAC2, MBTPS1, MCF2L, MCFD2, MCM4, MCMDC2, MECR, MED10, MED12, MED21, MED8, MEGF8, MEI4, METAP2, METTL18, METTL21A, METTL2B, METTL3, METTL8, MEX3A, MEX3B, MEX3D, MFAP1, MFGE8, MFHAS1, MFSD12, MGAT4A, MICAL1, MIF4GD, MINK1, MINPP1, MIPEP, MKRN2, MLC1, MMAB, MMD, MOB1A, MOB2, MOGS, MORF4L2, MPHOSPH6, MPI, MPP2, MPP7, MRFAP1, MRPL10, MRPL54, MRPS10, MRPS12, MRPS15, MRPS16, MRPS18A, MRPS25, MRS2, MRTFB, MSH5, MSRB1, MSRB2, MT1G, MTCL1, MTG1, MTHFR, MTMR9, MTR, MTURN, MUC13, MVB12A, MVD, MVP, MXD4, MXRA8, MYADML2, MYBL1, MYCN, MYO10, MYO18A, MYO6, MYORG, MZT1, NAA40, NAA60, NAA80, NABP2, NACC2, NADK, NAGA, NAGLU, NAMPT, NAP1L2, NAV1, NAV3, NBEAL2, NCBP2AS2, NCKIPSD, NCS1, NDNF, NDOR1, NDST1, NDUFB11, NDUFB4, NDUFV2, NECAB3, NECTIN1, NEDD4L, NEIL3, NEK1, NEK3, NELL2, NEMP2, NES, NEU3, NEURL1, NEURL1B, NFKBIL1, NFS1, NFU1, NFYC, NHSL1, NIBAN2, NIFK, NINJ1, NISCH, NIT1, NLRC5, NLRX1, NME2, NME3, NMRK1, NOD1, NOG, NOL4L, NONO, NOP14, NOP56, NPL, NPLOC4, NR4A1, NR6A1, NRBP2, NRG3, NRIP2, NRSN2, NSD3, NSMF, NSUN6, NT5C, NT5M, NTAN1, NTHL1, NUDT12, NUDT21, NUDT8, NUMBL, NUP107, OAZ2, OBSCN, OGA, OGFOD3, OGFRL1, OIP5, OLA1, OR2W3, ORAI2, ORC1, ORMDL2, OSBPL1A, OSBPL2, OSBPL3, OSBPL7, OSTC, OTUD5, OTULINL, OXLD1, P2RX1, P2RX4, PABPC4, PACS2, PACSIN3, PAK1, PALD1, PALS2, PAN2, PANK4, PAPSS1, PAQR4, PARK7, PARL, PARP10, PARP11, PARP2, PASK, PATL1, PCBP3, PCBP4, PCDH18, PCED1A, PCK2, PCMTD2, PCNA, PCNX3, PCSK6, PCYOX1L, PCYT2, PDCD2, PDCD2L, PDF, PDGFC, PDGFD, PDHA1, PDIA2, PDK3, PDLIM7, PEAK1, PECAM1, PEDS1-UBE2V1, PELI3, PER2, PES1, PEX1, PEX10, PEX26, PEX39, PFKFB4, PFKL, PFKM, PGAP2, PGGHG, PGPEP1, PHF1, PHF13, PHF20L1, PHF7, PHKA2, PHKB, PHKG2, PHYKPL, PIEZO1, PIF1, PIGF, PIGH, PIGN, PIGP, PIGQ, PIGV, PIH1D1, PIK3C3, PIK3R2, PILRB, PIM1, PITPNA, PITPNM1, PKD1, PKD2, PKP4, PLA2G12A, PLAG1, PLCB3, PLCD1, PLCD3, PLCG1, PLCXD1, PLD2, PLD3, PLD4, PLEC, PLEKHG2, PLEKHG4B, PLEKHH1, PLEKHM2, PLEKHO2, PLK4, PLOD1, PLOD3, PLP2, PLPP5, PLSCR3, PLXNA1, PLXNB2, PMPCA, PNISR, PNKP, PNO1, PNPLA2, PNPO, POC1A, PODXL, POLA1, POLD1, POLD3, POLDIP3, POLK, POLN, POLQ, POLR2C, POLR2H, POLR3E, POMGNT1, POMT2, POP5, POR, POU3F2, POU3F3, POU6F1, PPARA, PPARGC1A, PPFIA3, PPID, PPIL2, PPIL3, PPIP5K1, PPM1L, PPP1R11, PPP1R13B, PPP1R7, PPP2CB, PPP2R2A, PPP2R5B, PPP4R1, PPP6C, PPP6R2, PRDM1, PRELID1, PREPL, PRICKLE3, PRKAB2, PRKDC, PRMT2IP, PRMT9, PRP4K, PRPF19, PRPF3, PRPF38B, PRPF39, PRPF4, PRPSAP1, PRR15, PRR7, PSD4, PSKH1, PSMA6, PSMB8, PSMC2, PSMC3IP, PSMD9, PSME3IP1, PTAFR, PTDSS2, PTGR3, PTMS, PTP4A1, PTP4A3, PTPDC1, PTPRF, PUS7, PWWP2B, PXMP2, PYCR3, PYURF, QDPR, QSOX1, QTRT1, R3HDM4, RAB10, RAB11B, RAB11FIP3, RAB26, RAB30, RAB38, RAB43, RABAC1, RABL2A, RABL2B, RABL3, RAD18, RAE1, RAI1, RAI14, RALGPS2, RAMAC, RAP2B, RAPGEFL1, RASAL3, RASSF4, RAVER2, RBBP7, RBFA, RBFOX2, RBM18, RCBTB1, RCC2, RCCD1, RCN2, RCSD1, REEP4, RERG, RETSAT, RFLNB, RFNG, RFX5, RGL1, RGL2, RGS12, RGS17, RGS5, RHBDD2, RHEX, RIMS3, RIN2, RINT1, RIOK1, RIPK1, RMP64, RNASEH2C, RNF123, RNF126, RNF157, RNF166, RNF213, RNF216, RNFT2, RNPEPL1, ROR1, RPAP1, RPE, RPL31, RPL4, RPL5, RPLP1, RPP40, RPS19, RPS6KA2, RPS6KA5, RPS6KB1, RPS6KL1, RPSA, RPUSD4, RRAGB, RRAS, RRM2, RRN3, RRP7A, RSL1D1, RTEL1, RTF2, RTL10, RTN4RL2, RTTN, RWDD2B, RXRA, S100A11, S100PBP, SAAL1, SACS, SAMD10, SAMD12, SAMD9, SAPCD2, SARNP, SATB2, SBK1, SCAF11, SCAND1, SCARB1, SCARB2, SCN5A, SCRN1, SDC2, SDHD, SDK1, SDSL, SECISBP2, SEL1L, SELL, SEMA3G, SEMA6C, SENP8, SEPHS1, SEPTIN8, SERPINE2, SERPINH1, SERPINI1, SESN1, SESN3, SESTD1, SETD4, SF3B1, SF3B2, SH2D2A, SH2D3C, SH3PXD2B, SH3TC1, SH3YL1, SHISAL1, SHKBP1, SHMT1, SHPRH, SHROOM3, SIDT2, SIN3B, SIPA1L1, SKA1, SKAP2, SKIC2, SKIL, SKP2, SLC12A4, SLC12A9, SLC15A4, SLC16A10, SLC16A13, SLC16A6, SLC19A1, SLC20A1, SLC25A1, SLC25A14, SLC25A28, SLC25A39, SLC25A40, SLC25A43, SLC25A45, SLC27A1, SLC29A1, SLC29A2, SLC30A1, SLC33A2, SLC35A2, SLC36A4, SLC37A2, SLC37A4, SLC38A10, SLC39A14, SLC41A1, SLC47A1, SLC48A1, SLC4A2, SLC4A7, SLC67A1, SLC6A6, SLC6A9, SLC8A1, SLC9A3, SLC9D1, SLCO5A1, SLIT1, SLITRK5, SLU7, SMARCC2, SMARCE1, SMIM26, SMIM30, SMN1, SMNDC1, SMPD1, SMYD2, SNAP23, SNRNP200, SNRPB, SNRPB2, SNRPN, SNTA1, SNW1, SNX24, SNX27, SNX33, SORD, SOX12, SPAG7, SPATA13, SPATA20, SPATA31H1, SPC25, SPECC1L, SPICE1, SPIRE1, SPPL2B, SPRY1, SPTLC1, SPTLC2, SRA1, SRGN, SRPK1, SRPRB, SS18L1, SSU72, ST3GAL2, ST6GAL1, ST8SIA2, STARD4, STAT5B, STAT6, STIMATE-MUSTN1, STING1, STK10, STK33, STK36, STK4, STRN, STUB1, STX16, STX18, STXBP5, SUGT1, SUMF2, SUV39H2, SYF2, SYMPK, SYNE2, SYNM, SYS1, SYT1, SYT11, SYVN1, TADA3, TAF1, TAF12, TAF15, TAF6, TAFA2, TAFAZZIN, TALDO1, TARBP1, TARDBP, TATDN1, TATDN3, TBC1D16, TBC1D24, TBC1D9B, TBCK, TBKBP1, TCAP, TCF19, TCFL5, TCIRG1, TCN2, TCOF1, TDRKH, TEAD3, TECPR2, TELO2, TENT4B, TERF2, TESK2, TET1, TEX19, TFRC, TGFB1, THBS3, THEM4, THOC6, THRA, THTPA, THUMPD1, TIA1, TIGD1, TIMELESS, TIMM17A, TIMP1, TINCR, TIPARP, TIPE1, TLCD3A, TLE2, TLE4, TLNRD1, TLR7, TLR9, TMC8, TMCC2, TMCO1, TMED10, TMEM126A, TMEM129, TMEM143, TMEM150A, TMEM161B, TMEM167B, TMEM168, TMEM177, TMEM181, TMEM184B, TMEM184C, TMEM198, TMEM201, TMEM205, TMEM208, TMEM209, TMEM218, TMEM230, TMEM242, TMEM250, TMEM254, TMEM256, TMEM268, TMEM37, TMEM43, TMEM47, TMEM53, TMEM59, TMEM63A, TMEM63C, TMEM86A, TMEM87A, TMEM8B, TMEM94, TMTC3, TMTC4, TNFRSF17, TNFRSF1B, TNK2, TOMM40, TOMM40L, TONSL, TOP2A, TOR1A, TOR1AIP1, TOR1AIP2, TP53INP1, TPCN2, TPGS1, TPGS2, TPM4, TPP1, TPP2, TPPP, TPX2, TRABD, TRADD, TRAF4, TRAF5, TRAPPC14, TRAPPC2B, TRAPPC6B, TRERF1, TRIB2, TRIM11, TRIM13, TRIM14, TRIM24, TRIM25, TRIM4, TRIM52, TRIM58, TRIO, TRIOBP, TRIP11, TRMT1L, TRMT2B, TRPM4, TSC2, TSC22D3, TSEN54, TSHZ3, TSKU, TSN, TSPAN13, TSPAN17, TSSC4, TST, TSTD1, TSTD2, TTC21B, TTC3, TTC38, TTC7A, TTF2, TTYH2, TTYH3, TUBB2A, TUBB4A, TUBGCP6, TUFM, TUG1, TWF1, TXLNA, TYK2, TYMS, TYRO3, UACA, UBA1, UBE2E1, UBE2QL1, UBE2V1, UBE2W, UBXN4, UBXN8, UCHL1, UCP2, UFSP2, UGGT1, ULK3, UNC119B, UNC13C, UNK, UNKL, UPF3A, UQCC4, UQCR11, USP13, USP15, USP34, USP48, USP54, USPL1, UST, UTP14A, UTS2R, VAMP3, VARS2, VCL, VDR, VEGFB, VHL, VLDLR, VPS11, VPS13B, VPS13C, VPS13D, VPS25, VPS29, VPS33B, VPS45, VPS4A, VPS9D1, VRK1, WARS2, WASHC2A, WASHC2C, WASL, WBP4, WDHD1, WDR11, WDR13, WDR31, WDR48, WDR59, WDR6, WDR62, WDR86, WDR90, WIPF2, WWC2, XAB2, XPC, XPNPEP3, XPO6, XRCC3, XRRA1, YAF2, YEATS2, YES1, YKT6, YPEL1, YY2, ZBED1, ZBED3, ZBTB25, ZBTB37, ZBTB42, ZC2HC1A, ZC3H7A, ZCCHC10, ZDHHC16, ZDHHC2, ZDHHC23, ZDHHC24, ZDHHC8, ZFC3H1, ZFPM1, ZFTA, ZGPAT, ZHX3, ZMYND19, ZNF136, ZNF202, ZNF219, ZNF263, ZNF273, ZNF280D, ZNF32, ZNF346, ZNF350, ZNF428, ZNF432, ZNF440, ZNF473, ZNF487, ZNF506, ZNF564, ZNF596, ZNF597, ZNF664, ZNF681, ZNF691, ZNF704, ZNF718, ZNF763, ZNF830, ZNF84, ZPR1, ZRANB2, ZRANB3, ZSCAN32, ZSCAN5A, ZSWIM3, ZSWIM7, ZSWIM8
